Gene lists read by software from the paper's tables and supplementary files (Rummagene). Names were converted to human gene symbols, whatever the organism studied; row order is not kept.

Genes (586): DIABLO, MINDY4, PCYOX1L, AATF, GIGYF2, RDH13, HAS2, CBX8, KIF7, SMYD2, ZNF764, MRS2, BIRC5, AKR1B10, OTUB2, LAMA3, HOXA9, MERTK, DNAJB13, AP3S2, VPREB1, DNAI3, NDUFS2, KIAA0319, ACACA, TMCC2, ERICH3, TRAM1, INMT, AXIN1, CACNB4, SIAE, ANGPTL2, BRF1, KLK3, INPP5B, KLHL32, CBR1, ARID3A, CCDC180, LRGUK, KIAA1549L, SNRPN, PCM1, TTC16, RIPK4, BMP6, RPUSD2, MRGPRG, ATP23, CHRNB1, IFITM5, DHRS9, AKAP14, RTEL1, FHOD3, SASS6, EXOC6B, ZDHHC18, PUS7L, LRCH2, MYLK, UNK, NDRG2, MRNIP, POC1B, TMEM204, ACTL6B, PCGF1, C19orf53, CHST2, STX5, ECH1, DNAI7, SPAST, APLNR, UNC5B, FBXO40, SV2A, MSH6, ANKRD46, FAM171A2, FAM167A, B3GNT4, SLC6A2, PIWIL4, EXOC4, ABHD3, GSDME, PARD6G, RPRM, POMP, RIOX2, PARP8, CFAP221, PCGF3, BCL7B, NADSYN1, HIVEP1, SCGB1A1, DFFA, PTPDC1, RORC, GEMIN8, H2BC15, GSS, DOCK5, C10orf53, PHACTR3, RFFL, EZH1, C8orf58, MAPKAP1, AFG1L, GPR19, METTL1, FNDC3B, APBB3, NME6, SLC22A3, FBXO34, SLC4A7, ALDH7A1, CD7, BUD23, CAP1, MAGEE1, ZC3HAV1, SDCCAG8, MCPH1, TIGAR, CREB3, MYL4, BRWD3, GBP4, AKAP7, DDAH2, MPI, CCDC59, OLR1, H2BC12, AZGP1, MRPS23, SNRNP25, PTP4A2, FBLIM1, PRR16, CXADR, NRN1L, HMGCS2, JUP, CCDC81, LENG1, NFRKB, MLXIPL, RALGAPB, RNF6, TMEM140, PRKAR2A, POLR3G, ETV5, HSD3B2, HNRNPF, SMYD4, AP3S1, PFN4, SHROOM3, MYLIP, CDKN3, EIF5, ARIH2, DLG4, RAB31, ROBO1, EIF3A, PPL, PATZ1, PRSS23, RPL7A, SOCS2, BRAP, ADM, STBD1, EML2, CNST, MFAP3, CFAP251, RPGRIP1, SPRING1, SPAG6, MAN1A2, GFRA1, KCNA1, RPRML, ANXA7, C16orf96, IL7R, CWC25, ADCY3, CNIH2, TDG, MAP4K2, RNF185, MTHFD2L, CD200R1, MYBPHL, SHTN1, CFAP161, TRAPPC1, LOC728392, LACTB, CLCF1, PTPN22, PCIF1, LIMA1, SCARA5, C1orf115, FSIP1, ACTR3, IK, EXO1, MAFG, OTULIN, ALDH3A1, RWDD4, IL6ST, UROD, PHB1, NSG2, NICN1, TMEM167A, IRAK2, SRPX2, SPATS2, RPS6KA2, SOD2, PACSIN2, SLC6A4, OSBPL6, RGS1, TAF6, WFDC1, MOB2, SMC1A, DNER, TTC7B, E2F7, FAM204A, PATJ, CLASP2, GLRX, YPEL2, CDK11A, CLK2, SLC2A10, RNF207, PIGC, PRKN, SNTG2, TRMO, SDHB, UCKL1, BTRC, SYT17, AMOTL1, SPG21, S100A16, RFLNB, PPP1R1B, SNRNP35, NUP98, HES1, GLB1L, RFK, IL12A, SRRT, ABAT, CTSH, ZC3H6, CDKN1B, EP300, GPR27, KCTD10, WNT10B, TTC29, PARVA, YWHAB, SOX17, HSBP1, LEO1, FITM1, GSG1L, DCPS, FGFR3, CCDC3, NRXN1, HSPBAP1, EXOSC1, FANK1, CCDC78, N4BP1, TK2, GALNT9, DUSP10, CIAO1, SPRYD4, FSCN3, MTHFD1, APCS, LAPTM4B, LILRB3, MAPKBP1, GDI1, CYP4A22, RTN4IP1, SLC7A3, C1orf174, DZIP1, FKBP1A, ILKAP, WNT7A, KMT5B, NTM, SCNN1G, RASGRF2, TLR6, STYXL1, DEDD, ABCB10, PXDN, LDB1, YWHAH, IMP4, ARPC1B, POU2AF3, EYA2, PPARA, EIF4G1, SPON1, NRF1, PINX1, TRO, ARPP19, SIDT1, NOTUM, DNAJA4, STK40, ANAPC13, GSTM1, SHANK3, PDIA5, ANKHD1-EIF4EBP3, PLCB1, PARP14, TAB2, SPAG16, GTF2F1, ST3GAL1, ST3GAL4, EGLN1, C2CD2, TCEA2, CA13, TFG, COG7, CENPA, GMDS, RBM20, POLR2G, IGFBP7, SCNN1B, PKD2L2, PIK3C2G, SQOR, CLDND2, KIAA1549, PRC1, COL23A1, CENPF, PTDSS1, ECI2, GDPD3, F8, REXO4, CENPO, PTDSS2, TMPRSS13, UPK3B, SPON2, REEP5, IFNA4, PHETA2, RIMBP2, ANKHD1, DZIP1L, SMAD6, NECAB1, RNF130, SCUBE2, MAPK8IP1, BTNL9, GRAMD2B, LAMA2, STK25, DCBLD2, PTPRU, ESYT3, CENATAC, RPL3L, PCSK7, MPRIP, UTP25, RPL6, HLX, METTL8, TNS4, TAL2, CCNA2, BAG2, PPIA, SPECC1L, PKNOX2, NTN1, NMT2, THAP2, ALKBH3, MKNK1, PHKA2, AQP9, ELOVL7, ATP1A2, NEK4, BPNT1, TCEAL6, HYAL1, HIRA, PFDN1, PODN, CYP2B6, POLD3, RNF5, SRP68, THADA, SWAP70, SLC35B1, MRPL49, SRL, SFT2D2, CAPN2, RILPL1, LAYN, RYR2, PROM1, MAGED2, CHRM2, ADAT2, SFPQ, PHLPP1, ENO4, IFT54, GLE1, MRPL45, SNRPF, RFLNA, MYO5A, CARNS1, XPNPEP1, TRIM36, TTC39B, FSAF1, MKI67, PBX1, QSOX2, STEAP1, RXFP1, NANS, HMMR, CDK5RAP2, VPS25, PKN3, BAIAP2L2, SLC1A6, AHCYL2, ZFP90, HOXB7, ENSA, RTP4, ADD1, AR, GET1, UACA, HSPB7, ZNF629, DDI2, CNOT9, AEBP1, PTCH2, C1orf50, NME5, DNTT, PLCB3, STAU2, SLC22A1, NUFIP1, NPHS2, CCDC38, PHF7, NHSL2, RNF121, PALM2AKAP2, FAM81A, MCM3AP, TRIM35, TUBA8, ARMC2, DCTN5, NEURL3, LRRFIP1, TBC1D30, ZMYND19, SSPN, YKT6, AAGAB, CDCA7, GNB5, CLEC5A, TCAF1, PCDHB5, TBC1D24, GFM1, XPC, EDC3, SMARCC2, EIF3L, IDH3G, BCL2L15, RND2, TRIM25, KIF27, GOLGB1, FHIP2B, VDAC2, ANKRD34B, HDDC3, CKAP5, PYGB, ARRDC4, ADGRG3, LTBP1, LRMDA, GPATCH1, LRSAM1, TMEM182, KCNK2, CFAP65, ACOT2, DNAJC14, ADCK5, C1QTNF2, LAMTOR3, MAK, FZD8, SNX27, SRPRA, MXRA8, EBF2, MIGA1, PTX3, CD34, SNX1, HJV, HEXIM1, VPS8, CYP4F8, MMP24, PSAT1, NXT1, PFDN6, NRP1, PPP1R15A, ATP2A1, SLC4A1AP, NPR1, MRC1, THRSP, TCF21
Column: Table1.xlsx-Table_S1B-symbol

Genes (86): NPR1, ALDH3A1, C1QTNF2, PIK3C2G, BCL2L15, ERICH3, GPR19, SLC1A6, STEAP1, OSBPL6, HOXB7, KCNK2, MRC1, EYA2, CENPF, EXO1, BTNL9, CACNB4, PSAT1, CCNA2, PPP1R15A, INMT, ANKRD34B, PRC1, MKI67, RXFP1, UPK3B, CBR1, TMEM204, DNTT, NECAB1, KLK3, CENPA, B3GNT4, IL7R, RNF207, OLR1, SLC6A4, BIRC5, F8, HMMR, CYP4F8, CDKN3, CYP2B6, SCGB1A1, ATP1A2, AKAP14, ADCK5, SPAG6, TMEM182, SMAD6, TNS4, PTX3, C10orf53, BAIAP2L2, WFDC1, SCARA5, CCDC81, TCF21, SOX17, TTC29, ATP2A1, FAM167A, AMOTL1, SOCS2, CDCA7, TCEAL6, E2F7, HYAL1, GSG1L, C1orf115, AKR1B10, IFITM5, RIMBP2, CD34, AQP9, SRPX2, SRL, PKNOX2, RPL3L, KIAA1549L, FAM171A2, WNT7A, GFRA1, CHRM2, NTM
Column: Table1.xlsx-Table_S1C-symbol

Paper: PMC12279497
